Source: Rummagene, which extracts columns of genes from supplementary tables. Genes are given as human symbols even where the study used another organism, and not in the table's order.

Genes (5): IL18, IL36RN, IL37, IL38, IL6R
Column: ijms-25-10515.nxml-Table_1-Cytokine

Paper: PMC11476913
